Paper: PMC6244416
Gene lists read by software from the paper's tables and supplementary files (Rummagene). Names were converted to human gene symbols, whatever the organism studied; row order is not kept.

Column: 41467_2018_7193_MOESM6_ESM.xlsx-Sheet1-Gene
Caption: Supplementary Data 3
Genes (178): TMEM37 IRF5 TCF4 CRTC2 BMP4 CTNNA1 TAMALIN SMYD4 COL9A2 IPO11 PHACTR1 CAMTA1 PDE8B SLC38A11 MTSS1 PLCL2 CREB5 ZNF385A CD37 TRPM6 FBXO5 C11orf52 SOCS3 JUP PPT2 MACROH2A1 MDFIC ARHGAP21 MRPL16 WWTR1 TRAK1 TGFBI PRDM16 SCRT2 TLCD1 ZFAND4 MAS1L KDM2B KLF11 TPD52L1 CHST2 PKHD1 CORO1B RNF175 ANKRD11 RBP4 HIF3A IKZF1 GNA12 MMP28 VNN2 STK32C APOB ESRRG LAMB2 NRL TP73 SLC43A1 ZFPM1 MEGF6 HMGB1 RCN1 ETNK2 RGS10 PMEPA1 OCLN VTI1A ABLIM1 LRRK2 GRID2 UBC IFT172 MCF2L KRT18 PRR15 CLDN6 TCAF1 DLGAP4 ZC2HC1C LRMDA CA12 SH2B2 SACK1B USP28 ZBTB46 CCDC178 RNF44 ZNF205 NIN MMP15 EBF1 BAHCC1 DNMT3A MBP FGF20 TINAGL1 HNMT NAV1 ARPC1B GCNT2 ZDHHC14 NUP210 ERGIC1 NUAK2 MYO1G CACNA2D3 ZBTB38 KCNH2 DTX4 KCNQ1 HOXB4 SNED1 PTPRF IFT140 IFFO1 ATP2B1 SSH2 PLEKHA6 KIAA0040 LAMA2 ARHGEF7 C1orf21 TTC24 NTN1 MINK1 MCF2L2 BIN2 LDB2 TTC29 RTN3 ZFHX3 ANKS3 BCAT1 VARS1 NDRG2 SRRM3 RASA3 SLC35C1 RTKN ATP13A4 TLL2 PLEC VCL CDH23 WIPI2 STMN3 RGL1 CNRIP1 DAZAP1 MGP IRAK3 PFKFB2 PALM RUNX3 BTBD19 RAI1 GTF2A1L QTGAL GMDS JMJD8 LMO4 ARL4C SBK1 UXS1 ACSM3 SIRPB2 NPM2 WDR70 RBM24 CACNA2D2 CACNB4 CARMIL2 CD4 WIPF3 SP140 ENPP3 CFAP45 CCDC196

Column: 41467_2018_7193_MOESM4_ESM.xlsx-Sheet1-Gene
Caption: Supplementary Data 1
Genes (76): KCNH2 PALM STPG2 CASZ1 ADGRL1 MED12L STXBP6 WNT8B SP6 EXOC2 PRRT3 ARHGEF15 MRPL16 CYGB SLC38A1 CDH13 ZBTB46 RIPOR2 AIRE NAV1 CFDP1 MLLT6 GSE1 ARID5B NNT CD180 LHPP LPGAT1 TRAPPC9 ENPP3 TRAF3 ZNRF3 CTBP1 GMDS LAMB2 NCOR2 GCSAM ZFP57 HIPK2 AGAP2 OSCAR NTN1 PAK1 ZEB2 DLGAP2 PPP2R2B NR5A2 RAPGEF4 PLEKHA6 TMEM89 FOXI2 DPP10 PARP12 GSTA3 HOXA4 ZMIZ1 TRAK1 FOXJ2 CD86 PRDM1 CASP8 MAS1L LYNX1 BTNL9 SAMD12 CACNA2D2 ARHGEF7 ARAP2 IL3 CACNA1C CHRNA5 TDRP FBXO24 LRP11 KRT18 TRAP1

Column: 41467_2018_7193_MOESM5_ESM.xlsx-Sheet1-Gene
Caption: Supplementary Data 2
Genes (82): CASZ1 FTO PALM2AKAP2 PRDM16 KCNH2 PIEZO1 HDAC4 PIK3CD BAHCC1 PRR5L LRMDA CBFA2T3 KCNQ1 RADIL FBXO24 SDCBP2 SH2D4A GRM4 TSC22D4 ADGRL1 F10 B4GALNT3 USP28 DYNC1H1 PKNOX2 SPIDR ZNF512B RAD51B TULP4 PDGFRA CFAP45 FN1 PLPP3 IL5RA GALNT2 ST3GAL2 GLP2R MGAT5 IRAG1 SRRT ATP2B1 FLT1 PLCE1 TEAD1 KDM2B DPY19L1 NKD2 FAM184B GATA2 UXS1 BMP7 BIRC7 TPO TEAD2 PLEKHA6 NPBWR2 BIN2 COL5A1 CFB CAMTA1 EPHA2 SLC35H1 KCNQ2 CBX5 NTN1 PTPRN2 B3GAT2 MINK1 FOXJ2 UBALD2 TMPRSS13 SARDH FCN2 PALM BTBD19 ARHGEF15 PLCG1 VARS2 MAGI1 RAF1 ALOX15 WBP1L
